Paper: PMC3244805
Source: Rummagene, which extracts columns of genes from supplementary tables. Genes are given as human symbols even where the study used another organism, and not in the table's order.

Column: v1.xml-Table_1-Gene
Genes (8): DGUOK, MPV17, OPA1, POLG2, RRM2B, SUCLA2, SUCLG1, TK2
